Source: Rummagene, which extracts columns of genes from supplementary tables. Genes are given as human symbols even where the study used another organism, and not in the table's order.

Genes (925): AAK1, AAR2, AARS2, ABCD4, ABHD17A, ABHD8, ACACB, ACAP2, ACAP3, ACD, ACOX3, ACP2, ACSL5, ACYP1, ADAM10, ADIPOR2, ADO, ADPGK, AFF1, AFF4, AFTPH, AGO2, AKAP6, AKIRIN1, AKT2, ALAS1, ALKBH2, ALKBH3, ALKBH5, AMPD3, ANAPC10, ANKMY2, ANKRD13C, ANKRD13D, ANKRD18A, ANKRD27, ANKRD28, ANKRD37, AP4E1, AQR, ARAP2, ARCN1, ARFGAP2, ARFRP1, ARHGAP10, ARHGAP45, ARL14EP, ARMCX6, ARMH4, ARPC1A, AS3MT, ASB3, ASTE1, ATF2, ATG14, ATG4B, ATG4D, ATG7, ATG9A, ATP13A3, ATP6V0A2, ATP6V0E1, ATPSCKMT, ATRIP, B3GAT3, BAG3, BAHCC1, BAIAP2L1, BAP1, BAZ2B, BCAS3, BCDIN3D, BDP1, BICD1, BICRAL, BIRC2, BLCAP, BLZF1, BNIP1, BRAF, BRD9, BRI3BP, BRIP1, BRMS1, BRPF1, BRPF3, BTAF1, BTD, BTNL9, C17orf100, C17orf75, C18orf54, C19orf25, C1QTNF3, C2CD4D, C6orf62, C9orf40, CACTIN, CADPS2, CALM2, CALR3, CAPN10, CAPRIN1, CARD11, CASKIN2, CATSPER3, CBL, CBX4, CBX7, CCAR2, CCDC120, CCDC125, CCDC138, CCDC198, CCDC57, CCDC59, CCDC9, CCHCR1, CCNE2, CCNL1, CCPG1, CCT2, CD2AP, CDC42BPB, CDK11B, CDK18, CDK20, CDKN3, CDR2, CDS2, CENPP, CENPT, CEP135, CEP170B, CEP72, CEP76, CEP95, CHAF1B, CIC, CIRSR, CISH, CKAP2L, CLCN6, CLDN11, CLIP1, CLSTN3, CLTC, CMTM8, CMTR1, COCH, COG1, COG7, COL4A2, COLGALT1, COMTD1, COP1, COPS2, COQ8A, COX19, CRIPTO, CRISPLD2, CRY1, CSNK1A1, CSNK1G2, CSNK1G3, CTNND1, CTPS1, CTRL, CWF19L1, CXCR4, CXXC1, CYLD, DCAF12, DCAF15, DCAF8, DCLRE1A, DDHD1, DDX47, DDX52, DGKE, DGKQ, DHX29, DHX36, DIAPH3, DIP2A, DLG4, DMXL2, DNA2, DNAAF2, DNAAF4, DNAJC11, DNAJC16, DNAJC3, DNTTIP2, DOK4, DPF1, DRAM1, DROSHA, DSN1, DUSP6, EAF1, EBAG9, ECD, ECT2, EDC4, EDEM2, EDN1, EEA1, EEF2KMT, EFR3B, EIF2AK3, EIF2B5, EIF2S2, EIF3E, EIF4E2, ELAVL2, ELF2, ELFN1, ENDOG, ENKD1, ENTPD7, ENTPD8, EOLA2, EPHX4, EPM2A, EPS8, EPS8L3, ERCC6, ERCC6L2, EREG, ESCO2, ESF1, ESRP2, ESS2, ETS1, EVI5, EXO5, EYA3, FAAP100, FADS3, FAHD1, FAM110A, FAM111A, FAM120C, FAM135A, FAM13C, FAM168A, FAM168B, FAM193A, FAM222A, FAM76A, FAXDC2, FBF1, FBXL2, FBXL20, FBXO8, FEM1A, FEM1C, FJX1, FLVCR1, FN3KRP, FNBP4, FNTA, FOXL1, FOXN3, FOXO1, FOXRED2, FTSJ3, G3BP2, GABPB2, GAPDHS, GAS2L3, GATD1, GDF11, GEN1, GID8, GIGYF1, GJB2, GMPPB, GNA13, GNAI1, GNAQ, GNE, GOLGA2, GOLGA4, GOLGB1, GON4L, GPAT2, GPR107, GPRASP3, GPX7, GRB10, GRK6, GRSF1, GSDMD, GSK3A, GSPT1, GTF2H2C, GTF3C1, GTPBP10, GUCD1, H3-7, HACL1, HBP1, HCCS, HDAC11, HEMK2, HERC1, HES2, HOXA11, HROB, HS3ST3B1, HSDL1, HSH2D, HSPA12A, IDI1, IFRD2, IFT54, IFT74, IGDCC3, IGDCC4, IKZF5, IL12RB2, IL18BP, IL20RB, IL27RA, IMP4, ING3, INKA2, INPP5D, INPP5E, INTS12, INTS3, INTS6, INTS7, IRF3, ITGA2, ITPKC, JPH3, JRKL, KAT6B, KBTBD6, KCNAB2, KCNC4, KCNH2, KCNMB4, KCNT1, KCTD11, KCTD16, KDM1A, KDM5C, KHK, KHNYN, KIAA0319L, KIAA0586, KIAA0753, KIF22, KIF5B, KLHDC4, KMT5C, KRABD3, KRIT1, LARGE2, LASP1, LETM1, LGALS8, LHX4, LHX6, LIMK1, LIN9, LMO7, LMTK2, LRRC46, LRRC49, LRRC8E, LRRFIP2, LRRIQ4, LRSAM1, LSM6, LTN1, LYPLA2, LYRM2, LZTR1, MACC1, MACF1, MAD1L1, MAN2A1, MANEAL, MAP3K10, MAP3K4, MAP3K6, MAPK1IP1L, MARCHF1, MARCHF5, MARK4, MCF2L2, MCM9, MCRS1, MED1, MED10, MED12, MED15, MED18, MED20, MED29, MED31, MED9, MEF2A, MEN1, MEOX2, MEPCE, MESD, METTL23, METTL3, MEX3C, MEX3D, MFAP3, MFSD12, MFSD6, MINDY1, MITD1, MKI67, MKRN1, MKS1, MLLT6, MLXIPL, MMADHC, MMS22L, MNAT1, MOB1B, MOCOS, MON2, MOSMO, MOSPD1, MPP2, MPZL3, MRGBP, MRM2, MRPL10, MRPL16, MRPL18, MRPL2, MRPL45, MRPS12, MRPS23, MRPS26, MSH2, MSL1, MT1E, MUTYH, MYBBP1A, MYH7B, MYO1B, NAF1, NAIF1, NAT9, NCAPD2, NCEH1, NCLN, NEK2, NELFB, NEMF, NEMP2, NEO1, NFE2L2, NFE2L3, NFKBID, NFXL1, NFYB, NGLY1, NHEJ1, NHLRC3, NIBAN2, NIP7, NIPAL3, NKAPD1, NKX2-5, NLGN2, NMNAT1, NMT1, NOAZFP, NOL6, NOL8, NOP14, NOSIP, NOTCH2, NSRP1, NUDCD1, NUP133, NUP205, NUP58, NUP88, NVL, OGFR, ORAI2, ORC2, OSBP, OSBPL6, OSER1, OSGIN2, P2RX2, PABPC1L, PACC1, PADI1, PAK1, PARD3, PARP12, PARP14, PATJ, PCDH9, PCDHB14, PCED1B, PCGF1, PCGF3, PCMTD2, PCYT2, PDCD6, PDCD7, PDE4A, PDE4DIP, PDK4, PEX1, PEX11B, PEX13, PEX16, PEX6, PFDN1, PGM3, PHACTR2, PHF8, PI4KB, PIGU, PIK3CA, PIK3R3, PIM2, PIMREG, PIP4K2B, PIP4P1, PITPNC1, PIWIL4, PLEKHG6, PLEKHJ1, PLEKHM1, PLK3, PLPP1, PLXNB1, PLXND1, PMFBP1, PMS2, PNP, PNPLA8, POLM, POLR1D, POLR3D, POLR3F, POM121, POP7, PPAT, PPP1R16A, PPP2R5D, PPTC7, PRC1, PRICKLE3, PRIM2, PRIMPOL, PRKAB1, PRKRIP1, PROSER1, PROSER3, PROX1, PRRC2B, PRRG2, PSMD3, PSMD7, PTCD2, PTPRA, PUM3, PYCR3, PYGO2, R3HCC1, RAB17, RAB28, RAB2A, RAB3GAP1, RAB40B, RAB8A, RACGAP1, RAD1, RAD51, RAD51D, RANGAP1, RAP2A, RBM15, RBM17, RBM22, RBM45, RBM4B, RBM6, RBMS1, RCAN1, RCOR3, REPIN1, RFXANK, RGS10, RGS12, RHNO1, RHOG, RIC1, RIC8A, RIC8B, RIMBP3, RINT1, RIPK2, RMC1, RMI2, RNF10, RNF14, RNF19A, RNF34, RNF40, RNFT1, ROCK1, RPAIN, RPF1, RPGRIP1L, RPP40, RPS6KA1, RPS6KA5, RPS6KB1, RRAGD, RREB1, RRN3, RRP36, RSPH14, RSRC2, RTTN, RUSC2, SAAL1, SAR1B, SATB1, SBK1, SCG2, SCYL1, SEC24D, SEMA3A, SEMA4D, SENP1, SENP3, SERINC5, SERPINB9, SF3B1, SFI1, SFT2D1, SGK3, SH2D3A, SH3BP2, SHANK2, SHC1, SHLD2, SIGIRR, SLC14A1, SLC16A10, SLC17A9, SLC18A2, SLC22A23, SLC22A5, SLC25A13, SLC25A42, SLC26A2, SLC2A3, SLC30A5, SLC30A7, SLC33A1, SLC35A4, SLC35A5, SLC35F2, SLC36A1, SLC38A7, SLC46A3, SLC67A2, SLC6A6, SLC7A5, SLF1, SLK, SMARCA2, SMC4, SMG1, SMG6, SMIM13, SMIM15, SMN2, SMUG1, SMYD5, SNRNP40, SNRNP48, SNRPD1, SNX27, SNX4, SOCS5, SOS2, SOWAHA, SPAG9, SPATS2, SPEF2, SPG7, SPICE1, SPIN1, SPINT1, SPIRE2, SPON2, SPRYD4, SRFBP1, SRGAP2B, SRRM1, SRSF8, SRXN1, SS18L1, STAG1, STARD3, STARD3NL, STIP1, STK17B, STX2, STX5, SUCO, SUN1, SUPT20H, SUPV3L1, SV2A, SWAP70, SYT11, SZT2, TAB2, TACC1, TAF1, TAF11, TAF1B, TAF7, TARBP2, TARS1, TARS2, TBC1D13, TBC1D16, TBC1D22A, TBC1D8, TBL1X, TBX20, TCEAL1, TCEANC2, TEAD1, TEDC2, TENT5A, TESMIN, TFF2, THAP1, THG1L, THOP1, THRAP3, TIA1, TICAM1, TIGD3, TIGD6, TIPIN, TLCD3A, TM2D3, TM9SF1, TMCC1, TMEM115, TMEM177, TMEM203, TMEM218, TMEM223, TMEM243, TMEM263, TMEM51, TMEM97, TMT1A, TNFAIP3, TNFRSF19, TNFRSF25, TNFSF15, TNIP2, TNRC6B, TOGARAM1, TOLLIP, TOM1L2, TOR1A, TPST1, TRIM10, TRIM33, TRIM5, TRIM56, TRIM69, TRIP11, TRIT1, TRMO, TRMU, TRPM7, TRPV2, TSEN54, TSG101, TSPAN9, TTC31, TTC9C, TUBA4A, TUBGCP3, TUT1, UAP1, UAP1L1, UBA2, UBE2D3, UBE2H, UBLCP1, UBP1, UBR4, ULBP3, UPF1, UPRT, USP10, USP16, USP24, USP25, USP28, USP38, VAC14, VAPA, VASH2, VASP, VEGFA, VMP1, VPS13C, VWA5B2, WBP11, WDR35, WDR53, WDR55, WDR62, WHAMM, WRAP73, WRN, WSB1, XIAP, XPO7, XRCC1, XRCC2, YES1, ZBED3, ZBED8L, ZBTB11, ZBTB2, ZBTB21, ZBTB25, ZBTB3, ZBTB35, ZBTB43, ZBTB6, ZC3H12C, ZC3H13, ZC3H15, ZC3HAV1, ZCCHC4, ZDHHC13, ZDHHC17, ZFAND4, ZFYVE21, ZGRF1, ZHX1, ZIC1, ZKSCAN4, ZKSCAN5, ZMYM6, ZNF136, ZNF165, ZNF175, ZNF224, ZNF226, ZNF25, ZNF253, ZNF263, ZNF268, ZNF273, ZNF274, ZNF275, ZNF317, ZNF333, ZNF33B, ZNF384, ZNF394, ZNF398, ZNF416, ZNF430, ZNF432, ZNF469, ZNF480, ZNF503, ZNF512, ZNF512B, ZNF516, ZNF552, ZNF567, ZNF57, ZNF583, ZNF587, ZNF607, ZNF614, ZNF622, ZNF641, ZNF644, ZNF652, ZNF658, ZNF69, ZNF701, ZNF704, ZNF717, ZNF736, ZNF776, ZNF8, ZNF808, ZNF813, ZNHIT6, ZRANB1, ZSCAN21, ZSCAN31, ZSCAN9, ZSWIM9
Column: 41598_2024_58196_MOESM2_ESM.xls-Control_vs_sulfide_4_subex-Feature_ID_4

Genes (932): AAAS, ABHD18, ABI1, ACBD5, ACBD6, ACOT9, ACP5, ACTR3B, ACTR3C, ADAM17, ADAM22, ADCK1, ADGRG6, ADGRL1, ADRM1, AFG1L, AGPAT2, AHNAK, AIFM2, AIP, ALG10, ALG11, ALG14, ALG5, ALG8, ANAPC2, ANGEL2, ANK2, ANK3, ANKRA2, ANKRD13B, ANKRD17, ANKRD36, ANKS6, ANO9, AP5M1, APEX1, ARFGAP3, ARFGEF2, ARFIP2, ARGLU1, ARHGAP18, ARHGAP19, ARHGAP25, ARHGAP29, ARIH2, ARL15, ARL5B, ARL6, ARMH3, ARSA, ARSK, ARV1, ASAP1, ASB1, ASCC1, ASH2L, ASPNAT, ASPSCR1, ATAD2, ATF7, ATG13, ATG2B, ATG4A, ATL3, ATMIN, ATP11C, ATP2B4, ATP8B3, ATP9A, ATXN3, ATXN7, AVEN, AZIN1, B3GLCT, B4GALNT1, B4GALT7, BARD1, BATF2, BAZ2A, BBX, BCL10, BCL2L11, BCLAF3, BET1, BET1L, BHLHA15, BLOC1S4, BMAL1, BORCS6, BPNT1, BRD7, BRWD3, BTN3A3, C12orf60, C14orf93, C17orf67, C1GALT1, C2CD5, C2orf76, C2orf81, C3orf38, C3orf52, C4orf36, C5orf24, C9orf85, CAB39, CAB39L, CACNA1I, CACNA2D4, CALCOCO1, CAMSAP1, CAPN7, CASP8AP2, CBARP, CBLL1, CBY1, CCAR1, CCDC146, CCDC157, CCDC174, CCDC50, CCDC66, CCDC69, CCDC82, CCDC88A, CCNDBP1, CCNE1, CCNH, CCNK, CCNL2, CCSER2, CD160, CD99L2, CDC23, CDC42BPA, CDK5RAP2, CDKAL1, CDON, CDYL2, CELSR1, CEP104, CEP290, CEP44, CEP57L1, CEP97, CERS4, CERT1, CFD, CGRRF1, CHCHD4, CHD4, CHDH, CHFR, CHMP1A, CHPF2, CHRNA5, CLASP2, CLCN2, CLCN3, CLK1, CLN8, CLPX, CLTA, CMTM1, CMTM3, CNEP1R1, CNNM2, CNOT4, CNOT6, CNOT7, CNP, COBLL1, COL8A1, COMMD2, COPS3, COQ8B, COQ9, CORO1C, CPT1A, CRB3, CREB3L4, CREBL2, CRLS1, CRTC1, CSPP1, CSRNP2, CSRNP3, CSRP2, CTIF, CUL7, CXCL8, CYP20A1, DAAM1, DCAF7, DCTPP1, DCUN1D2, DDR1, DDX54, DEF6, DEGS1, DENND11, DENND1C, DENND2D, DENND3, DENND4A, DENND4C, DEPDC1, DERL2, DESI1, DGCR6, DHCR24, DHDDS, DIAPH2, DIS3L, DKK1, DMAC1, DMXL1, DNAAF9, DNAJB6, DNAJC1, DNM2, DNM3, DNMT3A, DNTTIP1, DOCK5, DONSON, DOP1B, DR1, DRG1, DUS3L, DUSP12, DUSP5, DVL2, DYNC1LI2, DYNC2I1, DYRK1B, EAF2, ECE1, ECPAS, EDEM1, EEF1AKMT2, EEIG2, EFNA2, EID2, EIF2A, EIF2AK4, EIF2B4, EIF5, ELAPOR2, ELMO3, ELOF1, EMC2, ENDOV, ENGASE, ENOX2, ENTPD4, ENTR1, EP400, EPHA4, EPHB6, EPM2AIP1, EPS8L1, EPS8L2, ERAL1, ESPN, ETF1, ETV1, ETV4, EXOC6B, EXOC7, EXOSC7, EXOSC8, EYA4, F12, FAABTP, FAF2, FAIM, FAM117A, FAM120AOS, FAM193B, FAM241B, FAM3C, FAN1, FANCG, FBRSL1, FBXO22, FBXO44, FBXO7, FCHO2, FGD6, FHIP2B, FHL2, FHL3, FITM2, FKBP1B, FLAD1, FMNL2, FMO5, FN1, FNDC3B, FNDC8, FOSL1, FURIN, FXR2, FZD1, FZD3, GABBR1, GAD1, GALNT2, GALNT6, GAS6, GAS7, GATAD2A, GCFC2, GCH1, GDPD1, GINS2, GINS4, GLMP, GLT8D1, GLUL, GPR153, GRAPL, GRB2, GRIK2, GRIN2B, GRK5, GSKIP, GTF2A1, GTF2E2, GTF2H1, GTF2H2, GTF2I, H3-3B, HABP4, HACL2, HARS1, HAUS5, HAUS6, HDAC2, HECTD3, HEG1, HERC2, HEXD, HGH1, HGS, HIP1, HIPK1, HLA-DMB, HMBS, HMGB2, HMOX1, HNRNPH2, HNRNPLL, HOXA3, HOXC13, HPCAL1, HPS3, HSPA13, HSPA1A, HSPA4, IBTK, ICMT, IFT38, IFT46, IFT88, IGF2R, IGFBP3, IL1RAP, ING1, ING2, INVS, IPO13, IQGAP3, IRF2BPL, ISY1, ITGA1, ITGA3, ITGA6, ITGB4, ITGB8, JAK2, JOSD1, KANSL1, KBTBD8, KCNJ14, KDM3B, KDM4C, KHDRBS3, KIAA0930, KIF14, KIF1C, KIF20B, KIF26B, KIF2A, KIF3A, KLC1, KLF6, KLHDC7A, KLHL17, KLHL27, KLHL7, KMT5A, KRT40, LAMC1, LANCL2, LCMT1, LDB1, LDHA, LIN52, LIPC, LLPH, LMBRD1, LOXL3, LPAR1, LPCAT4, LRCH4, LRP5, LRRC37B, LRRC41, LSM14A, LYAR, MAP3K7, MAP4K4, MAPK11, MARCHF6, MBD1, MBNL2, MBTPS2, MCM6, MCM7, MDC1, MED19, MELTF, MERTK, METAP1, METAP1D, METAP2, METTL6, METTL8, MICAL1, MICALL2, MIGA1, MINDY2, MKKS, MKRN3, MKX, MLH1, MMAA, MMP11, MMS19, MPHOSPH6, MPHOSPH9, MPZL1, MPZL2, MRE11, MRPL1, MRPL20, MRPL34, MRPL35, MRPS5, MSANTD2, MTA2, MTERF4, MTF1, MTFR1, MTMR1, MTMR9, MTRR, MTUS1, MTX2, MX1, MYO19, N4BP2, NAA16, NAA25, NAA35, NANS, NAP1L4, NARF, NBPF3, NBPF6, NCAPD3, NCDN, NCOA3, NCOR1, NCOR2, NDRG1, NDUFAF4, NECTIN2, NFATC3, NFKBIE, NGRN, NHERF1, NHLRC2, NHSL3, NIN, NIPA2, NMD3, NMRAL1, NOL10, NOL12, NOL7, NOP58, NPAS2, NPFF, NSD2, NSL1, NSMCE2, NSMF, NUAK1, NUDT9, NUMB, NUP107, NUP93, NXT1, OBSL1, OGA, OGG1, OGT, OTUD5, OXNAD1, OXSR1, P2RX5, PACRGL, PACS1, PARP8, PATL1, PAX8, PCMT1, PCNT, PCNX1, PCNX4, PCSK7, PCYT1A, PDE3B, PDE6D, PDSS1, PER3, PES1, PEX10, PEX2, PFKP, PGAM5, PGGHG, PHF11, PHF12, PHF19, PIAS2, PIF1, PIGB, PIGG, PIGH, PIGO, PIGQ, PIGS, PIK3AP1, PIN4, PJA2, PKHD1, PKMYT1, PKP4, PLAU, PLCXD1, PLD1, PLEKHA1, PLEKHA3, PLEKHA8, PLRG1, PLSCR1, PLXNB3, PML, PNMA1, POGLUT2, POLE, POLG2, POLK, POLR2A, POLR2H, POLR3C, POMT2, POR, PPARG, PPFIBP1, PPIL3, PPIL4, PPL, PPM1F, PPME1, PPOX, PPP1CC, PPP1R12B, PPP1R13L, PPP1R18, PPP1R9A, PPP2CB, PPP2R1B, PPP2R3A, PPP2R5A, PPP3R1, PPP4R3B, PQBP1, PRELID3A, PREX1, PRKAA1, PRKD3, PRKX, PRMT5, PRPF39, PSEN1, PSMG1, PSPC1, PTBP1, PTER, PTGR3, PTP4A1, PTP4A3, PTPN6, PURA, PYGB, QTGAL, RAB31, RAB3GAP2, RAB5A, RAB5B, RAB5IF, RAB8B, RABEP1, RABEPK, RABGAP1L, RAD50, RAD9A, RAPGEF3, RAPGEF4, RARA, RAVER1, RBAK, RBM33, RBM4, RC3H1, RCE1, RECQL4, RELL2, RFC3, RGMB, RGP1, RGPD2, RIMBP3B, RIN3, RIT1, RNASEH2B, RND3, RNF113A, RNF114, RNF115, RNF126, RNF128, RNF166, RNF44, RPAP1, RPH3AL, RPUSD3, RRP9, RTCA, RTCB, RTN4R, RWDD2A, SAMD9, SAMM50, SAXO6, SBF1, SCAF1, SCAF11, SCD5, SCFD2, SDHAF3, SEC14L4, SEC24A, SEC24C, SENP6, SEPTIN8, SERPINB5, SESN2, SESTD1, SETD4, SETD6, SETDB2, SF3A2, SFR1, SGSM2, SGTB, SHCBP1, SHLD1, SKIC2, SLC12A2, SLC16A13, SLC26A6, SLC27A2, SLC27A3, SLC29A1, SLC30A6, SLC35E2B, SLC39A10, SLC61A1, SLC6A9, SLC7A6, SLTM, SLX4, SMAD2, SMARCB1, SMIM26, SMIM29, SMOC2, SMPD2, SNRPA1, SNTB1, SNX13, SNX20, SNX25, SP100, SPAG7, SPAST, SPATA2, SPATS2L, SPDL1, SPG11, SPINDOC, SPNS1, SPNS3, SPPL2B, SPRING1, SPSB2, SPTBN1, SPTBN5, SQOR, SQSTM1, SRCIN1, SREK1, SRRM3, SRSF1, SSBP4, SSH3, SSR2, ST3GAL5, ST6GALNAC4, STAM2, STARD9, STAT2, STC2, STEEP1, STIMATE, STK36, STK4, STRA6, SUGT1, SULT1A1, SUPT7L, SURF4, SUZ12, SVBP, SWI5, SYF2, SYNE2, TAF15, TAMM41, TANGO2, TAOK2, TAPT1, TBC1D12, TBC1D7, TBL1XR1, TCEAL9, TCF12, TCIRG1, TCTN3, TELO2, TENT2, TESK1, TET1, TFDP2, TGFA, THAP3, THAP6, THBS1, THOC2, THRA, THUMPD2, TIAL1, TIAM2, TIGAR, TIMM17A, TIMM23B, TIMM44, TIMM8B, TM9SF4, TMBIM4, TMC6, TMC7, TMED1, TMEM107, TMEM175, TMEM184C, TMEM25, TMEM41B, TMEM63B, TMT1B, TNFRSF11B, TNK2, TNPO3, TNS2, TONSL, TOR3A, TPCN1, TPRG1L, TRA2A, TRAF3, TRAPPC13, TRIM25, TRIM59, TRIP4, TRMT5, TRMT6, TRNT1, TROAP, TRPC4AP, TRRAP, TSC22D4, TSEN34, TSLIG2, TSNARE1, TSPYL4, TTBK2, TTC21B, TTC7A, TTC9, TTF2, TTPAL, TTYH3, TUBA1A, TVP23B, TYW1B, UBALD2, UBAP2, UBE2E2, UBE2I, UBE2Q2, UBE3B, UBR7, UBXN2A, UPF2, USP13, USP19, USP34, USP6NL, UTP11, VCPIP1, VCPKMT, VDAC3, VPS25, VPS26B, VPS33A, VPS37A, VPS54, VRK3, WASF2, WDR12, WDR37, WDR48, WDR73, WIPI2, WNK2, WNT3, WNT5B, XAB2, XRN1, YAE1, YIPF4, YJU2B, YOD1, ZBED8, ZBTB38, ZBTB9, ZC3H3, ZC3HAV1L, ZDHHC11, ZDHHC16, ZEB1, ZFAT, ZFYVE16, ZKSCAN8, ZMYM3, ZNF106, ZNF121, ZNF142, ZNF181, ZNF219, ZNF24, ZNF251, ZNF277, ZNF319, ZNF324B, ZNF33A, ZNF44, ZNF441, ZNF446, ZNF449, ZNF488, ZNF506, ZNF510, ZNF519, ZNF544, ZNF555, ZNF558, ZNF613, ZNF615, ZNF621, ZNF680, ZNF714, ZNF718, ZNF721, ZNF768, ZNF785, ZNF805, ZNF853, ZNF891, ZNHIT2, ZNRF2, ZRANB3, ZSWIM4, ZSWIM8, ZUP1
Column: 41598_2024_58196_MOESM2_ESM.xls-Control_vs_sulfide_4_subex-Feature_ID_5

Genes (938): AASDHPPT, ABCB9, ABCC1, ABCC2, ABCC5, ABHD5, ABI2, ABR, ACACA, ACP6, ACSF3, ACTG1, ACTMAP, ACTR6, ACVR2A, ADAMTSL2, ADAT1, ADCY6, ADCY7, ADGRB2, ADPRS, ADSL, AFG2A, AGO1, AGO4, AGPAT5, AGTPBP1, AHI1, AKIP1, ALG9, AMH, AMOT, ANAPC13, ANKMY1, ANKRD10, ANKRD13A, ANKRD26, ANKRD36C, ANKRD49, ANKRD52, ANKRD9, ANKS3, ANO10, ANP32A, ANXA9, AP1M1, AP3D1, AP3S2, APBB3, APOBEC3G, APPL1, APPL2, ARAF, ARHGAP12, ARHGEF10, ARSG, ASAH2B, ASB6, ASCC3, ASTN2, ATAD3B, ATF1, ATF6, ATF7IP2, ATG2A, ATIC, ATP10B, ATP11A, ATP11B, ATP7A, ATXN2, AUP1, B4GALT2, B4GALT6, BACE1, BCL2L13, BCORL1, BIVM, BLTP1, BLTP3B, BMPR2, BOLA1, BOP1, BSDC1, BTBD2, BTN2A1, C11orf24, C16orf86, C1D, C1QTNF6, C1orf198, C1orf216, C2CD3, C8orf58, C8orf82, CAAP1, CABIN1, CALCOCO2, CALR, CAMLG, CAMTA2, CAPN8, CARS1, CASC3, CASK, CASP4, CASTOR2, CATSPER1, CATSPERZ, CBS, CBX8, CCDC137, CCDC14, CCDC86, CCDC90B, CCND1, CCNYL1, CCS, CCT4, CD82, CDC14B, CDCA5, CDIN1, CDK10, CDK13, CDK16, CDK5R1, CDYL, CELSR2, CENPN, CEP112, CEP295, CEP41, CEP78, CEPT1, CFAP20, CFAP20DC, CFAP97, CFLAR, CGGBP1, CHAMP1, CHD2, CHEK1, CHPF, CHTF8, CIAO1, CIAPIN1, CILK1, CIP2A, CLDND1, CLINT1, CLK2, CLK3, CLSTN1, CMIP, CNIH3, CNIH4, CNN3, CNOT3, CNTROB, COA4, COG4, COMMD3, COPB1, COPS4, COQ5, CPEB4, CPSF2, CRBN, CRNKL1, CRPPA, CSNK1E, CSNK2A2, CSRNP1, CSTF2, CTBP1, CTC1, CTDNEP1, CTNNBL1, CTPS2, CUL4A, CUL5, CWC15, CXCL3, CYB561A3, CYB5B, CYRIB, DBNDD1, DCAF13, DCP2, DCPH1, DCTN4, DDB2, DDX19B, DDX6, DENND1B, DESI2, DFFA, DHRSX, DIAPH1, DIS3, DLAT, DLG1, DMPK, DMWD, DNAH11, DNAJA4, DNAJB12, DNAJC13, DNAJC30, DNAJC9, DNMT1, DPP9, DSC2, DSE, DSP, DTNB, DTYMK, DUS4L, DUSP14, DUSP3, DVL3, DXO, DYNC1H1, DZANK1, EHBP1, EHHADH, EHMT2, EIF4B, EIPR1, ELF3, ELK1, EMC6, EME2, EML3, EMSY, ENAH, ENTREP3, EOGT, ERCC1, ERCC2, ERGIC2, ERLIN1, ERMARD, EXD3, EXOC2, EXOC4, EXT2, FAM13B, FAM161A, FAM169A, FAM185A, FAM199X, FAM20B, FAM220A, FAM3A, FAM86B1, FARP2, FASN, FBRS, FBXL4, FBXL5, FBXO3, FBXO5, FBXW7, FDFT1, FERMT1, FGF12, FGF9, FGFR1, FGFRL1, FGGY, FIG4, FIZ1, FKBP14, FKBP1C, FLNB, FMNL1, FMR1, FOXM1, FRG1, FRMD5, FSD1L, FSIP1, FTO, FUBP1, GALNT11, GART, GASK1B, GATAD1, GCC1, GDI2, GGPS1, GIN1, GIPC2, GJB7, GLG1, GLRX2, GNAI3, GOLGA1, GOLGA7B, GOLGA8A, GOLIM4, GON7, GOT1, GPC1, GPC4, GPHRA, GPHRB, GPN2, GRK4, GSDME, GTF2F2, GXYLT1, GYS1, GZF1, H1-10, HAPLN3, HCFC1, HDAC10, HECTD4, HELQ, HELZ, HERC4, HES4, HES6, HID1, HMBOX1, HMGCS1, HNF4G, HNRNPA0, HNRNPA1L2, HNRNPD, HNRNPR, HNRNPU, HOXC10, HS1BP3, HSD11B2, HSF4, HSPG2, HSPH1, HUS1, HYAL3, IBA57, ICE2, IFT140, IFT27, IFT80, IGFLR1, IL17RB, IL6ST, ILDR2, IMPDH1, ING4, INTS10, INTS4, IPO7, IRAK4, ITPK1, JAK3, KAT8, KATNB1, KBTBD11, KCNJ5, KIAA0040, KIAA1143, KIAA1958, KLC4, KLHL11, KLHL20, KLHL8, KNTC1, KPNA3, KRABD4, KRT18, KSR2, L3MBTL3, LACC1, LAMA5, LAMTOR3, LARP4, LCORL, LEPROTL1, LIG3, LIG4, LIMD2, LINS1, LMNB1, LNPEP, LPGAT1, LPIN1, LRP10, LRP3, LRP4, LRP8, LRRC37A2, LRRC37A3, LRRC56, LSM12, LSM14B, LTBP3, LTO1, LUC7L2, LYST, MAD2L1BP, MAEA, MAN2C1, MAP2K5, MAP3K15, MAP7, MAPK12, MAPK8, MARK1, MARVELD1, MASTL, MAT2B, MBNL1, MCM4, MCM5, MCRIP2, MCTP2, MEAF6, MECP2, MED16, MED28, MEGF8, METTL21A, METTL22, MFF, MFSD11, MGA, MICB, MINDY3, MIX23, MLST8, MMP14, MNMIP1, MNT, MNX1, MOK, MORF4L1, MPV17L2, MR1, MRI1, MRNIP, MROH7, MRPL32, MRPL43, MRPL47, MRPL49, MRPL57, MRPL58, MRPL9, MRPS18C, MRPS27, MSANTD3, MSH3, MSH5, MSI2, MSX2, MT-ATP6, MT1X, MTBP, MTDH, MTFMT, MTHFR, MTO1, MTRF1, MVD, MYD88, MYEF2, MYO9A, MZF1, N4BP2L2, NAA20, NABP1, NADK, NAE1, NAGA, NAGLU, NAGPA, NAMPT, NANOS1, NAPG, NAT14, NBAS, NBPF15, NBPF9, NBR1, NCAPH2, NCKIPSD, NCOA7, NCR3LG1, NDOR1, NDUFAF1, NDUFV2, NEDD4, NEK9, NEMP1, NES, NF1, NFAT5, NFATC2IP, NICN1, NIT1, NOL3, NPDC1, NPEPPS, NPHP4, NR4A1, NRBP2, NREP, NSUN2, NUBP2, NUCLEOLIN, NUP155, NUP43, NXPE3, OBSCN, ODC1, OGFOD2, ONECUT2, ORC6, OSBPL9, OSGEP, OSGIN1, OXA1L, P2RY11, P3H1, PACS2, PALM2AKAP2, PAN2, PARP4, PBDC1, PBX4, PCDH19, PCED1A, PCID2, PCSK5, PCSK9, PDCD4, PDIK1L, PDLIM7, PDRG1, PFAS, PGAP6, PGBD2, PGGT1B, PGM2L1, PGP, PHF1, PHF20L1, PHF21A, PHF5A, PHF6, PHIP, PHKA2, PHTF1, PHTF2, PICALM, PIGM, PKDCC, PLAG1, PLCB1, PLCB3, PLEKHB2, PLOD1, PMPCB, PMS1, PODXL, POFUT4, POLG, POLN, POLR2M, POLR3G, POMT1, POP5, POT1, PPID, PPIL1, PPM1G, PPP2R5C, PPP5C, PREP, PRKACB, PRKCE, PRORP, PRPF38A, PRPF40A, PRPSAP2, PRR11, PRR22, PRR7, PRSS16, PRSS3, PRX, PRXL2B, PSMD1, PSMD11, PSMD12, PSMD14, PSPH, PSTPIP2, PTBP2, PTCH2, PTK2, PTP4A2, PTPN12, PTPN22, PTPRM, PURB, PUS7, QKI, QPCTL, R3HDM4, RAB29, RAB2B, RAB40A, RAB4A, RADX, RALBP1, RALGAPA1, RALGPS1, RALGPS2, RAMP1, RARS2, RASGRF2, RASL10B, RASSF4, RBBP8, RBIS, RBM19, RBP4, RCC2, RFC5, RFFL, RFNG, RFX3, RFX5, RHPN1, RIOX2, RMND5A, RNF11, RNF122, RNF138, RNF157, RNF167, RNF170, RNF213, RNF26, RNPEPL1, RP2, RPAP2, RPAP3, RPE, RPP30, RPS6KA4, RRAGA, RRAS2, RRM2, RRP8, RSAD1, RSL1D1, RTN2, RUFY1, S100PBP, SACK1D, SACM1L, SAFB2, SART1, SCAI, SCAMP1, SCAP, SCNM1, SCNN1A, SEC14L1, SEC31A, SEC62, SEH1L, SENP7, SEPSECS, SERBP1, SERPINB6, SERPINH1, SF1, SF3B2, SF3B5, SFN, SGTA, SH2B2, SH2D2A, SH3BP1, SHPRH, SIX4, SKP2, SLAIN2, SLC12A4, SLC23A2, SLC25A27, SLC25A36, SLC25A4, SLC2A13, SLC30A1, SLC35E3, SLC35F5, SLC35G1, SLC38A1, SLC38A10, SLC39A14, SLC39A9, SLC48A1, SLC4A7, SLC5A6, SLC6A8, SLC9A1, SLF2, SMAD5, SMAD7, SMAP1, SMARCA1, SMC5, SMC6, SMCR8, SMG5, SMG7, SMIM10, SMIM8, SMU1, SNX12, SNX14, SNX19, SNX5, SOAT1, SOCS4, SOWAHC, SPATA33, SPMIP5, SRI, SRP54, SRPK1, SRPRB, SRRM2, SRSF10, SRSF11, SSBP3, SSU72, ST7L, STARD10, STAT5B, STAT6, STEAP2, STK3, STK32C, STT3B, STX17, STXBP4, SUGP2, SULF2, SUPT6H, SUSD1, SUV39H2, SYMPK, SYNCRIP, SYNGR1, SYPL1, SYTL1, TAB3, TAF12, TAF2, TBC1D15, TBC1D17, TBC1D31, TBC1D9B, TBCE, TCF24, TCF3, TCF7, TDP2, TEAD2, TERT, THAP7, TIMM29, TIPRL, TIRAP, TLCD1, TLN2, TMA16, TMEFF1, TMEM109, TMEM126A, TMEM132A, TMEM138, TMEM164, TMEM167B, TMEM208, TMEM209, TMEM214, TMEM259, TMEM45B, TMEM50B, TMPO, TMTC2, TMTC3, TMUB1, TMUB2, TNFRSF12A, TNFRSF14, TOP2B, TOR1AIP1, TPM1, TPP2, TPRG1, TPRKB, TRAF1, TRAPPC2, TRAPPC3, TRAPPC6B, TRIM37, TRIM41, TRIM66, TRIP12, TRMT13, TRNAU1AP, TRPT1, TSFM, TSN, TSPAN15, TSPAN8, TSPOAP1, TSSC4, TTC12, TTC33, TTC39C, TTLL5, TUBB, UBA6, UBAC2, UBALD1, UBE2J1, UBE2M, UBE3D, UBE4A, UBL3, UBQLN4, ULBP1, UPF3B, UPP1, UQCC3, UQCRFS1, USP21, USP4, USP46, USP48, UTP3, UTRN, UVSSA, VAPB, VASH1, VPS13B, VPS35L, VPS39, VPS50, VPS52, VPS53, VPS8, VRK1, VSIG10, WARS2, WASF1, WDHD1, WDR13, WDR7, WNT10B, WRNIP1, XPA, XPO4, XPO5, XRN2, YAP1, YTHDC2, YY1AP1, ZBTB26, ZBTB44, ZC3H7A, ZC3H8, ZDHHC12, ZDHHC3, ZDHHC9, ZFAND6, ZFHX3, ZFPL1, ZKSCAN1, ZKSCAN2, ZMAT3, ZMIZ2, ZMYM1, ZMYM4, ZMYM5, ZNF148, ZNF214, ZNF215, ZNF250, ZNF280B, ZNF280D, ZNF284, ZNF324, ZNF326, ZNF414, ZNF419, ZNF436, ZNF460, ZNF487, ZNF500, ZNF507, ZNF525, ZNF532, ZNF577, ZNF585A, ZNF594, ZNF616, ZNF629, ZNF669, ZNF689, ZNF738, ZNF75D, ZNF782, ZNF800, ZNF814, ZNF823, ZNF827, ZNF837, ZNF84, ZNF852, ZNF862, ZNF865, ZRANB2, ZSWIM1, ZSWIM3
Column: 41598_2024_58196_MOESM2_ESM.xls-Control_vs_sulfide_4_subex-Feature_ID_6

Genes (261): ABCG4, ADGRD1, ADSS1, AGXT, AHSG, AIRE, AKR1C1, AMBP, APOE, APOM, ARC, ATAD3C, ATF3, ATP1A4, ATP1B3, B3GNT4, B4GALNT3, BCO2, BEST1, BEST2, C1QL4, C1QTNF4, C1QTNF5, C5orf22, CA14, CABP7, CAGE1, CARD14, CBFB, CBY2, CCDC9B, CCN1, CCN2, CDH16, CDHR1, CDHR4, CEP63, CES4A, CFAP276, CHRM1, CHRM4, CHRM5, CIITA, CLMP, CLTCL1, CNBD2, CNIH2, COASY, COL4A4, COL8A2, COLQ, CPLANE1, CRIP1, CTNNB1, CTRC, CYP19A1, DCUN1D1, DDX51, DHX58, DLL3, DLX2, DNAH2, DQX1, DRC7, DTX1, EFEMP2, EGR2, EIF4EBP2, ELOA, EPB42, ERN2, FAM90A1, FBXO48, FDX2, FIBIN, FLT4, FNDC7, FOS, FOXE3, FSCN3, FSD2, FTH1, FUT5, FUT6, GABRG3, GADD45B, GADD45G, GAL3ST3, GAL3ST4, GAN, GATM, GCGR, GEMIN8, GGT6, GJD3, GNLY, GPBAR1, GPR179, GPR3, GPR61, GREP1, GRIK5, HBA1, HBEGF, HEPACAM, HFE, HIF3A, HTRA4, IGSF21, INPP5K, ITGA11, ITPR2, KANK3, KCND3, KCNH6, KLHL28, KMO, LAG3, LCT, LGALS4, LINGO3, LRRC43, LRTM3, LST1, LTBP2, LY6G5C, LYPD5, M6PR, MADCAM1, MAP1LC3B, MASP2, MATK, MCCD1, MEGF10, MMP19, MOV10, MPIG6B, MT-CO1, MT-ND1, MT-ND2, MTNAP1, MYBPC3, MYO1G, MYOZ3, NACAD, NAGS, NCBP1, NKAIN4, NKIRAS2, NLGN3, NLRP1, NMUR1, NPTX1, NR4A3, NRN1L, NUTM2E, NXNL1, OLFM2, OTOP3, OVOL1, PANX2, PAPPA, PARPBP, PCP2, PCP4L1, PDE6G, PEAK3, PERM1, PHACTR1, PHKG2, PHLDA2, PHYHIP, PIANP, PIGZ, PIP5KL1, PKDREJ, PLBD1, PLCD3, PLD4, PLIN1, PLXDC1, PMAIP1, PNLDC1, PNMT, PREX2, PRSS27, PTGDR2, PURG, QSER1, RAB41, RAET1L, RASD1, RASGRP2, RASL11A, RDH16, RNASEK, RNF224, RPL3L, RPL7L1, RPS28, RRAD, RUFY3, SCRN2, SFRP1, SFTPA2, SGK1, SKIDA1, SLC10A1, SLC17A7, SLC25A35, SLC35D2, SLC39A2, SLC4A3, SLC6A3, SLC7A11, SLIT2, SNAI1, SNAPIN, SPEF1, SRSF12, SSC5D, STAB1, STAC2, STAR, STARD5, SYNGR3, TAGLN, TBCEL, TBX6, TCAP, TCF15, TEX22, THAP12, THYN1, TLCD2, TLL2, TLX2, TMEM130, TMEM191C, TMEM86A, TNF, TNFAIP1, TNXB, TRPM5, TSSK3, TSSK4, TTC17, TUBA3E, TUBGCP4, UBA7, UHMK1, UNC80, VPS13A, VSX2, WAS, YWHAH, ZAR1L, ZMYND10, ZNF439, ZNF497, ZNF761
Column: 41598_2024_58196_MOESM2_ESM.xls-Control_vs_sulfide_4_subex-Feature_ID_7

Paper: PMC10985088 (part 2 of 2)
